Paper: PMC11263174
Gene lists read by software from the paper's tables and supplementary files (Rummagene). Names were converted to human gene symbols, whatever the organism studied; row order is not kept.

Column: Table10.xlsx-Sheet_1-MAPPED_GENE
Genes (7): HCRTR2, RNASEL, PATJ, EXD3, ERC2, C1orf54, TNRC6B
